Source: Rummagene, which extracts columns of genes from supplementary tables. Genes are given as human symbols even where the study used another organism, and not in the table's order.

Genes (15): ASIC1, ASIC2, ASIC3, GPR132, GPR4, GPR65, GPR68, KCNK1, KCNK16, KCNK2, KCNK3, KCNK5, KCNK9, TRPV1, TRPV4
Column: EPH-109-45.nxml-TABLE_1-Unnamed_0

Paper: PMC10988698
